Paper: PMC12172340
Gene lists read by software from the paper's tables and supplementary files (Rummagene). Names were converted to human gene symbols, whatever the organism studied; row order is not kept.

Column: 13073_2025_1492_MOESM2_ESM.xlsx-Table_S1-2_proteins-Table_S1_Complete_list_of_analyzed_metabolites_proteins_clinical_parameters_and_lifestyle_variables
Genes (791): ACAN ACE2 ACP5 ACP6 ACVRL1 ADAM22 ADAM23 ADAM8 ADAMTS15 ADGRE2 ADGRE5 ADGRG1 ADGRG2 ADM AGER AGR2 AGRP ALDH1A1 ALDH3A1 AMBP AMIGO2 AMN ANG ANGPT2 ANGPTL1 ANGPTL4 ANGPTL7 ANPEP ANXA1 ANXA11 ANXA4 AOC3 APBB1IP APEX1 APLP1 APOM APP AREG ARG1 ARHGEF12 ARNT ARSA ARSB ARTN ASAH2 ATP6AP2 AXL AZU1 B4GAT1 BAMBI BANK1 BCAM BCAN BCL2L11 BCR BGN BIRC2 BLMH BLVRB BOC BST1 BTC BTN3A2 C1QTNF1 C2 CA1 CA12 CA2 CA3 CA5A CA6 CA9 CADM3 CALCA CALR CANT1 CAPG CBL CCDC80 CCL11 CCL13 CCL14 CCL15 CCL17 CCL18 CCL19 CCL2 CCL20 CCL23 CCL24 CCL25 CCL28 CCL3 CCL4 CCL7 CCL8 CCN1 CCN4 CD109 CD160 CD163 CD177 CD1C CD200 CD200R1 CD207 CD209 CD27 CD28 CD2AP CD300C CD300LF CD300LG CD38 CD4 CD48 CD5 CD58 CD59 CD6 CD69 CD70 CD83 CD84 CD99L2 CDCP1 CDH1 CDH2 CDH3 CDH6 CDHR5 CDKN1A CDNF CDON CDSN CEACAM1 CEACAM5 CEACAM8 CES1 CES2 CFC1 CFHR5 CGA CHI3L1 CHIT1 CHL1 CHRDL2 CKAP4 CLEC10A CLEC11A CLEC14A CLEC1A CLEC4A CLEC4C CLEC4D CLEC4G CLEC5A CLEC6A CLEC7A CLMP CLSPN CLSTN2 CLSTN3 CLUL1 CNDP1 CNTN1 CNTN2 CNTN4 CNTN5 CNTNAP2 COCH COL18A1 COL1A1 COL4A1 COLEC12 COMP COMT CPA1 CPA2 CPB1 CPE CPM CPXM1 CR2 CRELD2 CRH CRHBP CRISP2 CRKL CRNN CRTAC1 CRTAM CRX CSF1 CSF2RA CSF3 CSNK1D CST3 CST5 CST6 CSTB CTRC CTSF CTSH CTSL CTSO CTSS CTSV CTSZ CX3CL1 CXADR CXCL1 CXCL10 CXCL11 CXCL12 CXCL13 CXCL17 CXCL5 CXCL6 CXCL9 DCBLD2 DCN DCTN1 DDAH1 DDC DDR1 DGKZ DKK3 DKK4 DKKL1 DLK1 DLL1 DNER DPP10 DPP4 DPP6 DPP7 DRAXIN DSC2 DSG4 EDA2R EDAR EDIL3 EFEMP1 EFNA4 EGFL7 EGLN1 EIF5A ENG ENO2 ENPP7 ENTPD2 ENTPD5 ENTPD6 EPCAM EPHA2 EPHB4 EPHB6 EPO ERBB2 ERBB3 ERBB4 ERBIN ESAM ESM1 EZR F11 F7 FABP2 FABP4 FABP6 FABP9 FAM3B FAM3C FAP FAS FASLG FBP1 FCER2 FCGR2A FCGR2B FCGR3B FCN2 FCRL1 FCRL2 FCRL3 FCRL5 FCRL6 FCRLB FETUB FGF19 FGF2 FGF21 FGF23 FGF5 FGFBP1 FKBP4 FLI1 FLT3LG FLT4 FOLR1 FOLR3 FOSB FOXO1 FRZB FST FUCA1 FURIN FUT3 FXYD5 GAL GALNT10 GALNT2 GALNT3 GAS6 GCG GCNT1 GDF15 GDF2 GDNF GFRA1 GFRA3 GH1 GH2 GHRL GKN1 GLRX GNLY GPC1 GPNMB GRAP2 GSAP GZMA GZMB GZMH HAO1 HAVCR1 HAVCR2 HCLS1 HDGF HEXIM1 HGF HMOX1 HPGDS HS3ST3B1 HS6ST1 HSD11B1 ICAM1 ICAM2 ICAM3 ICOSLG IFNGR1 IFNLR1 IGF1R IGF2R IGFBP1 IGFBP2 IGFBP3 IGFBP6 IGFBPL1 IGSF3 IL10 IL10RA IL10RB IL12A IL12B IL12RB1 IL13 IL15RA IL16 IL17A IL17C IL17D IL17RA IL17RB IL18 IL18BP IL18R1 IL1R2 IL1RN IL2 IL20RA IL22RA1 IL24 IL27 IL2RA IL2RB IL33 IL33R IL36R IL4 IL4R IL5RA IL6 IL7R INHBC INPPL1 IRF9 ITGA11 ITGA5 ITGAM ITGB1 ITGB1BP1 ITGB6 ITGB7 ITM2A JAM2 JUN KAZALD1 KDR KIT KITLG KLK10 KLK11 KLK12 KLK13 KLK14 KLK6 KLK8 KLRD1 KPNA1 KRT19 KYAT1 KYNU LAG3 LAIR2 LAMA4 LAMP3 LAT2 LAYN LCN2 LDLR LEP LGALS1 LGALS3 LGALS4 LGALS7 LGALS9 LGMN LHB LIF LIFR LILRA5 LILRB1 LILRB2 LILRB4 LILRB5 LPL LRIG1 LRP1 LRP11 LRPAP1 LRRN1 LTA LTBP3 LY75 LY9 LYAR LYPD1 LYPD3 LYVE1 MAGED1 MAP4K5 MARCO MASP1 MATN2 MB MBL2 MCFD2 MDGA1 MDK MEGF9 MEP1B MERTK MESD MET METAP1D METRNL MFAP5 MFGE8 MGMT MIA MICA MICB MIF MILR1 MME MMP1 MMP10 MMP12 MMP3 MMP7 MMP9 MOG MPO MRC2 MSLN MSMB MSR1 MSTN MUC16 MVK MYOC NAAA NADK NBL1 NBN NCAM1 NCAN NCF2 NCR1 NECTIN2 NECTIN4 NF2 NFATC1 NFATC3 NID1 NINJ1 NMNAT1 NOMO1 NOS3 NOTCH1 NPDC1 NPPB NPPC NPTXR NQO2 NRCAM NRP2 NRTN NT5E NTF4 NTRK3 NUCB2 NUDT5 OLR1 OMD OMG OPTC OSCAR OSM OSMR PADI2 PAK4 PAM PAMR1 PAPPA PARP1 PCDH17 PCOLCE PDCD1 PDCD1LG2 PDGFA PDGFC PDGFRA PDGFRB PDP1 PEAR1 PECAM1 PGF PGLYRP1 PIGR PIK3AP1 PILRA PILRB PLA2G7 PLAT PLAU PLAUR PLIN1 PLXDC1 PLXNB2 PODXL PODXL2 PON2 PON3 PPIB PPM1B PPP1R2 PPP1R9B PPY PRCP PREB PRELP PRKAB1 PRKCQ PRKRA PROC PROK1 PRSS2 PRSS27 PRSS8 PRTG PRTN3 PSIP1 PSMA1 PTK7 PTN PTPN6 PTPRF PTPRS PTX3 PVALB PVR PXN QPCT RARRES1 RASA1 RASSF2 REG1A REG3A REG4 RELT REN RET RETN RGMA RGMB RGS8 RIGI RNASE3 ROBO1 ROBO2 ROR1 RRM2B RSPO1 RSPO3 RTN4R S100A11 S100A12 S100P SAA4 SCAMP3 SCARA5 SCARB2 SCARF1 SCARF2 SCGB3A1 SCGB3A2 SDC1 SELE SELL SELP SELPLG SEMA3F SEMA7A SERPINA12 SERPINA5 SERPINA7 SERPINA9 SERPINB6 SERPINB8 SERPINE1 SEZ6L SEZ6L2 SFTPD SH2D1A SIGLEC1 SIGLEC10 SIGLEC6 SIGLEC7 SIGLEC9 SIRPA SIRPB1 SIRT5 SIT1 SKAP1 SLAMF1 SLAMF7 SLAMF8 SLITRK2 SLITRK6 SMAD1 SMAD5 SMOC2 SMPD1 SNAP23 SNAP29 SOD1 SORCS2 SORT1 SOST SPARC SPARCL1 SPINK1 SPINT1 SPINT2 SPOCK1 SPON1 SPON2 SPRY2 SSC4D ST3GAL1 ST6GAL1 STC1 STX6 SULT2A1 SUMF2 TACC3 TACSTD2 TAFA5 TANK TCL1A TCN2 TDRKH TEK TF TFF2 TFF3 TFPI TFPI2 TFRC TGFA TGFBI TGFBR2 TGFBR3 TGM2 THBD THBS2 THBS4 THOP1 THPO TIE1 TIGAR TIMD4 TIMP1 TINAGL1 TLR3 TMPRSS15 TMPRSS5 TMSB10 TNC TNFRSF10A TNFRSF10B TNFRSF10C TNFRSF11A TNFRSF11B TNFRSF12A TNFRSF13B TNFRSF19 TNFRSF1A TNFRSF1B TNFRSF21 TNFRSF4 TNFRSF6B TNFRSF9 TNFSF10 TNFSF11 TNFSF13 TNNI3 TNR TNXB TOP2B TP53 TPP1 TPSAB1 TREM1 TREML2 TRIM21 TRIM5 TSHB TSLP TUBGCP5 ULBP2 UMOD UNC5C USP8 VAMP5 VASH1 VASN VCAN VEGFA VEGFC VEGFD VIM VSIG2 VSIG4 VWC2 WASF1 WASF3 WFDC2 WFIKKN1 WFIKKN2 WIF1 WNT9A XCL1 XG XPNPEP2 YES1 ZBTB16 ZBTB17

Column: 13073_2025_1492_MOESM2_ESM.xlsx-Table_S8-Table_S8_Temporal_co-expression_pattern_of_seasonal_associated_proteins
Genes (360): ACAN ACP6 ADAM22 ADAM8 ADAMTS15 ADGRE2 ADGRE5 ADGRG2 AGR2 ALDH1A1 AMIGO2 AMN ANGPT2 ANGPTL1 ANGPTL4 ANGPTL7 ANXA1 AOC3 APBB1IP APLP1 APOM APP AREG ARG1 B4GAT1 BAMBI BANK1 BCAM BIRC2 BLVRB BOC BST1 BTC C1QTNF1 C2 CA1 CA12 CA3 CA6 CALCA CALR CANT1 CAPG CBL CCDC80 CCL11 CCL14 CCL15 CCN1 CD109 CD163 CD1C CD209 CD28 CD2AP CD300LG CD58 CD59 CD69 CD83 CD99L2 CDH1 CDH2 CDHR5 CDON CDSN CFHR5 CHL1 CHRDL2 CKAP4 CLEC10A CLEC11A CLEC14A CLEC1A CLEC4A CLEC4C CLEC4D CLEC4G CLEC5A CLEC7A CLMP CLSTN2 CLSTN3 CLUL1 CNTN2 CNTN4 CNTN5 CNTNAP2 COCH COL18A1 COL4A1 COLEC12 COMT CPXM1 CR2 CRELD2 CRH CRHBP CRISP2 CRTAC1 CSNK1D CST3 CST6 CTSH CTSO CTSV CXADR CXCL12 DCBLD2 DCTN1 DDC DKK3 DPP10 DPP4 DPP6 DSC2 DSG4 EDAR EGFL7 EGLN1 ENG ENTPD5 ERBIN ESAM F11 F7 FAM3C FBP1 FCER2 FCGR2A FCGR3B FCN2 FCRL1 FCRL5 FCRL6 FETUB FGF2 FKBP4 FLI1 FOLR1 FOXO1 FUCA1 FXYD5 GAL GALNT10 GALNT2 GALNT3 GAS6 GCNT1 GDF2 GHRL GLRX GRAP2 GSAP GZMB GZMH HAVCR1 HAVCR2 HCLS1 HEXIM1 HPGDS HS3ST3B1 HS6ST1 HSD11B1 ICAM1 ICAM3 ICOSLG IFNLR1 IGF2R IGFBP3 IGFBP6 IGFBPL1 IGSF3 IL10 IL12RB1 IL17RB IL1RN IL4R IL6 IL7R INHBC INPPL1 ITGA11 ITGA5 ITGAM ITGB1 ITGB6 ITGB7 KAZALD1 KIT KLK10 KLK6 KLRD1 KPNA1 KRT19 LAIR2 LAMA4 LAMP3 LAT2 LCN2 LEP LILRA5 LILRB1 LILRB2 LILRB4 LILRB5 LRIG1 LRP11 LRRN1 LY75 LYVE1 MAGED1 MAP4K5 MASP1 MATN2 MBL2 MCFD2 MDK MEGF9 MEP1B MET METRNL MFAP5 MFGE8 MGMT MIF MILR1 MMP1 MOG MRC2 MYOC NADK NCAM1 NCR1 NECTIN2 NF2 NFATC1 NID1 NOMO1 NOTCH1 NPDC1 NPPC NPTXR NQO2 NT5E NUCB2 OMD OMG OPTC OSMR PAK4 PAM PAMR1 PCDH17 PCOLCE PDCD1 PDGFC PDGFRB PEAR1 PGF PIK3AP1 PILRA PILRB PLA2G7 PLXNB2 PODXL2 PON2 PPM1B PPP1R2 PPP1R9B PRKRA PROC PROK1 PRSS27 PRTG PTK7 PTN PTPN6 PTPRF PTPRS PXN REG1A REG4 RELT RET RGMA RGMB RNASE3 ROBO1 ROBO2 ROR1 RRM2B RTN4R S100P SAA4 SCAMP3 SCGB3A1 SELL SEMA3F SEMA7A SERPINA5 SERPINA7 SEZ6L2 SH2D1A SIGLEC10 SIGLEC6 SIGLEC7 SIRPB1 SLAMF8 SLITRK2 SMAD1 SNAP23 SORCS2 SOST SPARC SPARCL1 SPINK1 SPINT1 SPRY2 ST3GAL1 ST6GAL1 STC1 STX6 SUMF2 TACSTD2 TAFA5 TCN2 TEK TFF2 TGFBI THBS4 TIE1 TIMD4 TIMP1 TINAGL1 TMSB10 TNC TNFRSF10A TNFRSF10B TNFRSF13B TNFRSF9 TOP2B TP53 TPP1 TPSAB1 TRAF2 TREM1 UMOD USP8 VASH1 VASN VCAN VSIG4 WASF1 WASF3 WFIKKN2 WNT9A XG YES1 ZBTB17

Column: 13073_2025_1492_MOESM2_ESM.xlsx-Table_S11-Unnamed_7
Genes (9): ACADS BTRC CDC42EP5 CYP3A7 DNAH11 KIFAP3 NELL2 RPL37A SCNN1D

Column: 13073_2025_1492_MOESM2_ESM.xlsx-Table_S11-Unnamed_8
Genes (16): ACADS BTRC CDC42EP5 CYP3A7 DNAH11 F9 KIFAP3 NELL2 PLD5 POU3F4 RAPGEF5 RBFOX1 RPL37A SCNN1D SLC10A2 SRRM1

Column: 13073_2025_1492_MOESM2_ESM.xlsx-Table_S12-Unnamed_7
Genes (9): ACADS ADH1C MGAM SHROOM3 SI SLC22A1 SLC22A4 SLC5A10 TMEM266

Column: 13073_2025_1492_MOESM2_ESM.xlsx-Table_S12-Unnamed_8
Genes (10): ACADS ADH1C MGAM R3HDM1 SHROOM3 SI SLC22A1 SLC22A4 SLC5A10 TMEM266

Column: 13073_2025_1492_MOESM2_ESM.xlsx-Table_S14-Unnamed_1
Genes (614): ACAN ACE2 ACP6 ACVRL1 ADAM22 ADAM23 ADAM8 ADAMTS15 ADGRE2 ADGRE5 ADGRG1 ADGRG2 ADM AGER AGR2 AGRP ALDH1A1 ALDH3A1 AMBP AMIGO2 AMN ANGPTL1 ANGPTL4 ANGPTL7 ANPEP ANXA1 ANXA11 AOC3 APBB1IP APEX1 APLP1 APOM APP AREG ARNT ARSA ARSB ARTN ASAH2 ATP6AP2 AXL AZU1 B4GAT1 BAMBI BANK1 BCAM BCAN BCL2L11 BLMH BOC BST1 BTN3A2 C1QTNF1 CA1 CA2 CA3 CA5A CA6 CA9 CADM3 CALCA CALR CANT1 CAPG CCDC80 CCL11 CCL14 CCL15 CCL17 CCL19 CCL2 CCL20 CCL23 CCL25 CCL3 CCL4 CCL7 CCL8 CCN1 CCN4 CD160 CD163 CD1C CD209 CD27 CD2AP CD300C CD300LF CD300LG CD38 CD48 CD5 CD58 CD59 CD69 CD70 CD83 CD84 CD99L2 CDCP1 CDH1 CDH3 CDH6 CDKN1A CDNF CDON CDSN CEACAM1 CEACAM8 CES1 CES2 CFC1 CGA CHI3L1 CHL1 CHRDL2 CKAP4 CLEC10A CLEC11A CLEC14A CLEC1A CLEC4A CLEC4C CLEC4D CLEC4G CLEC5A CLEC6A CLEC7A CLMP CLSPN CLSTN3 CLUL1 CNDP1 CNTN1 CNTN2 CNTN4 CNTNAP2 COCH COL1A1 COL4A1 COLEC12 COMP COMT CPA1 CPA2 CPB1 CPM CPXM1 CRELD2 CRHBP CRKL CRNN CRTAM CSF1 CSF3 CSNK1D CST3 CST5 CST6 CSTB CTRC CTSF CTSL CTSO CTSV CTSZ CX3CL1 CXADR CXCL1 CXCL10 CXCL11 CXCL12 CXCL13 CXCL5 CXCL6 CXCL9 DCBLD2 DCTN1 DDAH1 DDC DDR1 DGKZ DKK3 DKK4 DKKL1 DLK1 DLL1 DNER DPP10 DPP6 DPP7 DRAXIN DSC2 EDA2R EDAR EDIL3 EFNA4 EGLN1 ENO2 ENPP7 ENTPD2 ENTPD6 EPCAM EPHA2 EPHB4 EPHB6 ERBB2 ERBB3 ERBB4 ERBIN ESAM ESM1 EZR F7 FABP2 FABP4 FAM3B FAM3C FAS FASLG FCER2 FCRL1 FCRL2 FCRL6 FETUB FGF19 FGF2 FGF21 FGF23 FGFBP1 FKBP4 FLI1 FLT3LG FLT4 FOLR1 FOLR3 FOXO1 FRZB FST FUCA1 FURIN GAL GALNT10 GALNT2 GAS6 GCG GCNT1 GDF15 GDF2 GDNF GFRA1 GH1 GHRL GLRX GPNMB GRAP2 GSAP GZMA GZMB GZMH HAO1 HAVCR1 HAVCR2 HCLS1 HDGF HEXIM1 HGF HMOX1 HS3ST3B1 HS6ST1 HSD11B1 ICAM1 ICAM2 ICAM3 ICOSLG IFNGR1 IFNLR1 IGF2R IGFBP1 IGFBP2 IGFBP3 IGFBP6 IGFBPL1 IGSF3 IL10 IL10RB IL12B IL12RB1 IL13 IL15RA IL16 IL17C IL17D IL17RA IL17RB IL18 IL18BP IL18R1 IL1R2 IL1RN IL27 IL2RA IL33 IL33R IL4R IL5RA IL6 INHBC INPPL1 IRF9 ITGA11 ITGA5 ITGB1 ITGB1BP1 ITGB6 ITGB7 JAM2 KAZALD1 KDR KIT KITLG KLK10 KLK11 KLK12 KLK13 KLK14 KLK6 KLK8 KLRD1 KRT19 KYAT1 KYNU LAG3 LAIR2 LAMA4 LAMP3 LAT2 LAYN LCN2 LDLR LEP LGALS1 LGALS3 LGALS4 LGALS7 LGALS9 LGMN LIF LIFR LILRA5 LILRB1 LILRB2 LILRB4 LPL LRIG1 LRP1 LRP11 LRRN1 LTA LY75 LYPD3 MAGED1 MAP4K5 MARCO MASP1 MATN2 MB MCFD2 MDGA1 MDK MEP1B MESD MET METRNL MFAP5 MFGE8 MGMT MIA MIF MILR1 MMP10 MMP12 MMP3 MMP7 MMP9 MOG MPO MRC2 MSMB MSR1 MSTN MVK MYOC NAAA NADK NBL1 NBN NCAN NCF2 NCR1 NECTIN2 NECTIN4 NF2 NFATC1 NFATC3 NMNAT1 NOMO1 NOS3 NPDC1 NPPB NPPC NRCAM NRP2 NRTN NT5E NTF4 NTRK3 NUCB2 NUDT5 OLR1 OMD OMG OSCAR OSM OSMR PAK4 PAM PAMR1 PAPPA PARP1 PCDH17 PCOLCE PDCD1 PDCD1LG2 PDGFA PDGFC PDGFRA PDP1 PEAR1 PECAM1 PGF PGLYRP1 PIK3AP1 PILRA PILRB PLA2G7 PLAT PLAU PLIN1 PLXDC1 PODXL PON2 PON3 PPIB PPM1B PPP1R2 PPP1R9B PPY PRCP PREB PRKRA PROC PROK1 PRSS2 PRSS27 PRSS8 PRTG PRTN3 PSIP1 PTK7 PTN PTPN6 PTPRF PTPRS PTX3 PVR PXN RASSF2 REG1A REG3A REG4 RELT REN RET RETN RGMA RGMB RIGI RNASE3 ROBO1 ROR1 RRM2B RSPO1 RSPO3 RTN4R S100A11 SAA4 SCARA5 SCARB2 SCARF1 SCARF2 SCGB3A1 SDC1 SELE SELP SEMA3F SEMA7A SERPINA12 SERPINA5 SERPINA7 SERPINA9 SERPINB6 SERPINE1 SEZ6L SEZ6L2 SFTPD SIGLEC1 SIGLEC10 SIGLEC6 SIGLEC7 SIRPA SIRPB1 SIRT5 SIT1 SKAP1 SLAMF8 SMAD1 SMOC2 SMPD1 SNAP23 SNAP29 SORCS2 SOST SPARC SPARCL1 SPINK1 SPINT1 SPOCK1 SPON1 SPON2 SPRY2 SSC4D ST3GAL1 STC1 SUMF2 TACC3 TACSTD2 TAFA5 TCL1A TCN2 TF TFF2 TFF3 TFPI TFPI2 TGFA TGFBI TGFBR2 TGFBR3 THBS4 THOP1 THPO TIE1 TIMP1 TINAGL1 TLR3 TMPRSS15 TMSB10 TNC TNFRSF10A TNFRSF10B TNFRSF10C TNFRSF11A TNFRSF12A TNFRSF19 TNFRSF1A TNFRSF1B TNFRSF21 TNFRSF4 TNFRSF6B TNFRSF9 TNFSF10 TNFSF11 TNFSF13 TNNI3 TNR TOP2B TP53 TPP1 TPSAB1 TRAF2 TREM1 TRIM21 TRIM5 TSHB ULBP2 UNC5C VASH1 VEGFA VEGFC VIM VSIG2 VSIG4 VWC2 WASF1 WFDC2 WFIKKN2 WIF1 WNT9A XCL1 XG YES1 ZBTB16 ZBTB17

Column: 13073_2025_1492_MOESM2_ESM.xlsx-Table_S15-1-Table_S15_Summary_of_one-sample_mendelian_randomization_analysis_instrumental_variables
Genes (202): ACP6 ADAMTS15 ADGRG1 ALDH1A1 ALDH3A1 AMN ANXA11 APBB1IP APLP1 APP AREG ARNT ARSB ARTN ASAH2 ATP6AP2 AXL BAMBI BCAN BST1 C1QTNF1 CA5A CA6 CA9 CALCA CAPG CCL14 CCL15 CCL19 CCL2 CCL20 CCL25 CCL3 CCL4 CCL7 CCL8 CCN1 CD209 CD300C CD300LF CD48 CD70 CD83 CDH1 CES2 CFC1 CHI3L1 CHL1 CHRDL2 CLEC4C CLEC5A CLEC7A CLSPN CLSTN3 CNTN2 CNTNAP2 COCH CRHBP CSNK1D CSTB CTSV CXCL10 CXCL6 CXCL9 DDAH1 DDR1 DGKZ DKKL1 DLK1 DPP10 DPP6 ENPP7 ESAM FAS FASLG FCRL2 FCRL6 FGF2 FGF21 FGFBP1 FLT4 FOLR3 FUCA1 GDF15 GDNF GSAP GZMA HAO1 HDGF HS6ST1 ICAM2 ICOSLG IFNLR1 IGF2R IGFBP3 IGSF3 IL10 IL10RB IL13 IL17C IL17D IL17RA IL17RB IL18R1 IL27 IL33 IL33R IL4R IL5RA ITGA5 ITGB1BP1 ITGB7 KAZALD1 KLK10 KLK12 KLK6 LAIR2 LIF LILRB2 LILRB4 LPL LRIG1 LRP1 LRRN1 LTA LY75 MAGED1 MASP1 MATN2 MDGA1 MDK MEP1B METRNL MGMT MIA MMP10 MMP9 MRC2 MSMB MSR1 MYOC NADK NBL1 NBN NFATC3 NPPB NRTN NTF4 NUCB2 OSMR PAM PDCD1 PDCD1LG2 PDGFA PILRA PILRB PLAU PODXL PON2 PPM1B PPY PREB PTK7 PXN RASSF2 REN RETN RNASE3 RSPO3 SAA4 SCARA5 SCGB3A1 SELE SELP SEMA3F SERPINA12 SERPINA7 SFTPD SIGLEC6 SIRPA SLAMF8 SORCS2 SPARCL1 SPRY2 SSC4D ST3GAL1 TACSTD2 TFF3 TGFBR3 TLR3 TMPRSS15 TNFRSF10B TNFRSF10C TPSAB1 VEGFA VEGFC VSIG4 WFIKKN2 WNT9A XCL1 XG ZBTB16

Column: 13073_2025_1492_MOESM2_ESM.xlsx-Table_S15-2-Table_S15_Summary_of_one-sample_mendelian_randomization_analysis_significant_MR_results
Genes (38): ADAMTS15 APP ARNT ARTN CCL3 CD48 CES2 CHL1 CHRDL2 CXCL10 CXCL9 DDR1 DGKZ DPP10 FAS FASLG FGF21 FGFBP1 FOLR3 HS6ST1 ICAM2 IFNLR1 IL13 IL4R LIF MDGA1 NBL1 NPPB NTF4 PDGFA PPM1B PPY PTK7 RSPO3 SEMA3F SSC4D TNFRSF10B XG
